Source: Rummagene, which extracts columns of genes from supplementary tables. Genes are given as human symbols even where the study used another organism, and not in the table's order.

Genes (26): ABT1, AEBP2, ANXA10, ARHGAP15, ARHGEF5, AURKA, CCDC149, COIL, EIF2S2, FN1, GNAI2, IER3, ITK, MITF, MMAB, NRF1, PHF7, PIMREG, RAB24, RNPC3, ROBO3, SENP8, TFE3, TFEB, UCHL3, VASH2
Column: ijms-22-05595.nxml--Gene_Name
Caption: partners using a baculovirus ProtoArray; the screen identified NRF1 and other novel interaction proteins (**Table 1**)  List of putative SMAD4-binding partnersCCDC149TFEBFAM64AVASH2ABT1ROBO3AEBP2RNPC3TFE3AURKAPHF7ARHGAP15MITFCOILRAB24ARHGEF5UCHL3IER3EIF2S2NRF1ANXA10FN1SENP8GNAI2ITKMMAB

Paper: PMC8198518
